Paper: PMC8905565
Source: Rummagene, which extracts columns of genes from supplementary tables. Genes are given as human symbols even where the study used another organism, and not in the table's order.

Column: 40561_2022_193_MOESM1_ESM.docx-3-No
Caption: points Likert Scale such as strongly agree, agreed, disagree and strongly disagree (Additional file **1**)  Additional file 1. Survey instrument for the study
Genes (10): ATP5PF, F10, F11, F12, F2, F3, F5, F7, F8, F9
